Paper: PMC3936738
Source: Rummagene, which extracts columns of genes from supplementary tables. Genes are given as human symbols even where the study used another organism, and not in the table's order.

Column: supp_gkt1105_nar-01941-met-n-2013-File007.docx-1-Name
Caption: Supplementary Data
Genes (74): MYC, TAL1, NR2F2, YY1, BCL11A, MXI1, ELF1, MYBL2, USF2, CTCF, SIN3A, POU2F2, SP4, PAX5, HNF4A, EGR1, BATF, FOXA2, MAFK, BCLAF1, HMGN3, RUNX3, RAD21, HDAC2, PML, CEBPB, MAFF, BACH1, CEBPD, SMC3, ZNF143, STAT5A, CTCFL, FOSL2, FOXM1, MEF2A, USF1, RFX5, MAX, SPI1, ZBTB7A, HEY1, FOXA1, NFATC1, JUN, TEAD4, REST, GATA1, SP1, E2F4, NANOG, GATA2, JUND, ATF2, TCF12, E2F6, BHLHE40, GABPB1, SP2, CHD2, EBF1, ETS1, ZNF263, FOS, FOSL1, NFIC, NFE2, CBX3, IRF4, MAZ, HNF4G, THAP1, RXRA, TCF3

Column: supp_gkt1105_nar-01941-met-n-2013-File008.xlsx-Suppl_Table_1-TF_Name
Caption: Supplementary Data
Genes (98): IRF4, HEY1, CTCF, RXRA, MAZ, SRF, ATF2, BCL3, FOSL2, NANOG, MAFK, SMC3, BACH1, GATA2, NFE2, REST, HMGN3, CBX3, TEAD4, FOSL1, RFX5, MYBL2, FOS, THAP1, STAT3, CEBPD, POU5F1, IRF3, NRF1, BRCA1, ATF3, E2F6, MAFF, CTCFL, MAX, NFIC, SIX5, CEBPB, TAL1, SPI1, SMARCB1, KAT2A, SMARCA4, BCL11A, SIRT6, EBF1, NR2C2, PAX5, NFATC1, JUN, NR2F2, HDAC2, MYC, POU2F2, ELF1, E2F4, SP4, STAT5A, GABPB1, SETDB1, FOXM1, SP1, USF2, PBX3, CHD2, CTBP2, FOXA1, TRIM28, SIN3A, MTA3, MEF2A, SUPT20H, JUND, MEF2C, ETS1, TCF3, MXI1, USF1, SP2, HNF4G, RUNX3, FOXA2, PML, NELFE, STAT1, TCF12, TCF7L2, GATA1, BCLAF1, NFYA, CHD1, NFYB, SUZ12, BHLHE40, RAD21, HNF4A, EGR1, BATF

Column: supp_gkt1105_nar-01941-met-n-2013-File008.xlsx-Suppl_Table_2-TF1_Name
Caption: Supplementary Data
Genes (74): RXRA, FOS, NR2C2, HNF4A, NFATC1, SP1, MAFF, MXI1, EGR1, FOXM1, POU5F1, SP4, NR2F2, CTBP2, HDAC2, ELF1, FOSL2, SMC3, SIN3A, ATF2, CEBPD, STAT1, GATA1, MEF2A, BCLAF1, ZBTB7A, SPI1, BCL3, USF1, ATF3, BRCA1, STAT3, SRF, IRF3, SMARCA4, TCF12, FOXA1, YY1, BHLHE40, PAX5, RUNX3, MYC, NFYA, TRIM28, NANOG, NFYB, PML, RAD21, JUND, NFIC, SMARCB1, TCF3, JUN, CHD1, BATF, TAL1, MAX, REST, MAFK, IRF4, MEF2C, GABPB1, SETDB1, E2F4, CTCF, KAT2A, EBF1, SIX5, GATA2, E2F6, BACH1, CBX3, CEBPB, ETS1

Column: supp_gkt1105_nar-01941-met-n-2013-File008.xlsx-Suppl_Table_2-TF2_Name
Caption: Supplementary Data
Genes (76): NFE2, WRNIP1, RAD21, NRF1, CTCF, XRCC4, PAX5, NFYB, CEBPB, HNF4A, MEF2A, SMARCA4, MYBL2, THAP1, E2F6, CEBPD, RUNX3, FOXA2, BCL11A, IRF4, SIN3A, MAFK, E2F4, TAL1, SIRT6, SRF, SP1, NR2C2, FOSL2, EGR1, RFX5, TCF3, TCF7L2, ZBTB7A, ATF3, GATA2, BRCA1, SUZ12, TRIM28, ZEB1, ZZZ3, SPI1, JUN, SP4, HDAC2, RXRA, STAT5A, BATF, HEY1, SMARCB1, SETDB1, FOSL1, KAT2A, CTBP2, NFYA, MYC, TCF12, MAX, JUND, YY1, STAT1, USF1, PML, STAT3, NR2F2, REST, CTCFL, MXI1, GATA1, ZNF143, SMC3, USF2, BACH1, FOS, IRF3, BCLAF1

Column: supp_gkt1105_nar-01941-met-n-2013-File008.xlsx-Suppl_Table_5-TF1
Caption: Supplementary Data
Genes (15): USF1, GABPB1, CEBPB, ELF1, PML, HDAC2, JUND, BHLHE40, CTCF, HEY1, JUN, SP1, CHD2, BCL11A, ATF2

Column: supp_gkt1105_nar-01941-met-n-2013-File008.xlsx-Suppl_Table_5-TF2
Caption: Supplementary Data
Genes (22): HEY1, USF1, ZNF143, YY1, MAFK, ZBTB7A, JUND, TEAD4, SPI1, USF2, GABPB1, SP1, PML, STAT5A, ELF1, CHD2, REST, TCF12, SMC3, RAD21, HDAC2, JUN

Column: supp_gkt1105_nar-01941-met-n-2013-File008.xlsx-Suppl_Table_6-TF1
Caption: Supplementary Data
Genes (47): GATA1, JUN, FOXM1, IRF4, HDAC2, BATF, ELF1, YY1, EGR1, NR2F2, E2F6, FOXA1, MAFF, BHLHE40, JUND, SP1, MYC, FOS, CBX3, FOSL1, CEBPD, HNF4A, TCF12, BACH1, E2F4, SIN3A, PML, MAFK, CTCFL, CHD2, MAX, PAX5, FOXA2, CEBPB, SPI1, EBF1, MTA3, GABPB1, MEF2A, POU2F2, RAD21, CTCF, NANOG, FOSL2, ATF2, HNF4G, NFIC

Column: supp_gkt1105_nar-01941-met-n-2013-File008.xlsx-Suppl_Table_6-TF2
Caption: Supplementary Data
Genes (52): MAZ, EBF1, HEY1, MAFK, FOSL1, SP2, E2F4, FOS, FOXA1, RAD21, HNF4A, CTCF, RXRA, MYBL2, JUND, HDAC2, CEBPB, NFE2, MTA3, GABPB1, ZNF143, JUN, GATA1, ZBTB7A, SPI1, MYC, TCF3, E2F6, BCL11A, IRF4, FOSL2, PML, ETS1, TCF12, NFIC, EGR1, SP4, MXI1, ELF1, CEBPD, TAL1, MAFF, SP1, NR2F2, FOXA2, FOXM1, SMC3, POU2F2, HNF4G, PAX5, HMGN3, YY1
